Gene lists read by software from the paper's tables and supplementary files (Rummagene). Names were converted to human gene symbols, whatever the organism studied; row order is not kept.

Genes (7): CD19, EBF1, SPIB, TCF4, POU2F2, TCF3, KDM1A
Column: es3c05109.nxml--Gene_name
Caption: overlapping within significant cell processes (i.e., those listed in Table 1) are shown in **Table 2**  Key Transcripts of Genes and Respective Proteins Associated with Multiple PFAS Exposure Involved in Enriched Cell ProcessesaCD19EBF1LSD1OCT-2SPI-BE2AE2-2

Genes (6): TCF4, TCF3, SPIB, EBF1, CD19, KDM1A
Column: es3c05109.nxml--Coded_protein

Paper: PMC10785749
